Paper: PMC7721862
Source: Rummagene, which extracts columns of genes from supplementary tables. Genes are given as human symbols even where the study used another organism, and not in the table's order.

Column: 41419_2020_3252_MOESM10_ESM.xlsx-Tabelle1-Gene_Symbol
Caption: al.26. Proteins differentially expressed in Caco-2 (24 h post infeciton) with fold change over 1.**3**  Supplementary Table 3
Genes (203): ADGRG2 AFP AGA AGT ALB ALDH1A2 ALG11 ANXA13 APLP2 APOA1 APOA2 APOE ASF1A ASGR1 ATP23 ATP5PF ATP6V0A4 ATXN7L3B AURKA B3GAT3 BAG4 BPIFA2 BUB1B BUD31 CBR4 CCK CCNA2 CD74 CDS1 CEBPA CHURC1 CIT COA4 COA6 COLGALT1 COMMD6 COQ6 COX16 COXFA4 CST3 CTSA CTSL CYB5B CYBA CYP51A1 DBI DCAF13 DDR2 DHFR DNAJB11 EPHA2 ERCC5 F10 F3 FAU FBLN1 FCF1 FHL2 GATA6 GCNT3 GMNN GNB2 GON7 GPA33 GPC3 GYG1 H1-0 H1-2 H3-3A H3C15 HAX1 HECTD4 HELLS HK2 HKDC1 HMGA1 HNF4A HPGD HSBP1 HTRA1 IDI2 IFNGR1 IGF1R INSL4 ISYNA1 KIF20A KRT80 LAMA3 LAMB3 LAMC2 LCLAT1 LGMN LOX LRP2 LRRCC1 LTBP1 LY6K LYPD3 MAP2K6 MED28 MEP1A METTL26 MOCOS MORF4L1 MORF4L2 MTPN MYADM NEU1 NFYB NKIRAS2 NMRAL1 NOP10 NPM1 NUSAP1 NVL OAT P4HA1 PDCD4 PEX11B PFKFB4 PLA2G2A PLA2G4A PLSCR1 POLR2F PPIF PPM1F PPP1R14A PPP6R1 PRMT5 PSAP PTK7 PTPRH PXDN RALGAPA2 RBP4 RHBDD2 RHOA RHOC RIOK2 ROMO1 RPL15 RPL29 RRM2 RRM2B RTF2 RTL8C S100P SCD SCO2 SDC4 SDHAF2 SDHAF4 SELENOW SERF2 SERINC1 SERPINA1 SET SH3GL2 SHH SLC15A1 SLC26A3 SLC6A8 SNUPN SPC25 SPG7 SPINT2 SQSTM1 SSR2 ST14 STAG1 SULT2A1 TAB2 TF TGFB1I1 TGFBRAP1 TGOLN2 THY1 TIMM23 TIMM8B TK1 TMBIM6 TMEM141 TMSB4X TOM1 TOP2A TPX2 TRAPPC6A TSPYL1 TSTD1 TTR TYMS UBE2C UBE2T UBL5 UQCC1 USP11 USP16 UXT VPS35L VTN XPO4 ZFAND2B ZNF592

Column: 41419_2020_3252_MOESM9_ESM.xlsx-V_HULECvsC_HULEC-Gene_name
Caption: Totally, 6546 proteins were identified, of which 6011 proteins were quantifiable. Heatmap showed SARS-CoV-**2**  Supplementary Table 2
Genes (256): AACS ACAD10 ACBD6 ACSF2 ACSF3 ADAM15 ADAMTS1 ADAMTSL4 ADAP1 ADGRE5 ADM ADSS1 AKT3 ANAPC5 ANTXR1 AP1G2 ARHGEF5 ARMC6 ARSA AS3MT ATPAF2 ATRX AUP1 BCAM BCR BNIP1 BOLA1 C3 CAMKK2 CASP8 CAVIN3 CBR4 CCN1 CCNB1 CD93 CDC123 CDC16 CDH1 CDK1 CDK4 CDK5 CEACAM1 CFAP36 CKS1B CLDN7 CLEC14A CLN5 CMIP CMTR2 COA4 COL18A1 COL1A1 COL1A2 COPRS COQ8B COXFA4 CPA4 CPD CRTC1 D2HGDH DAB2 DAGLB DCAF8 DCK DENND3 DHX37 DNAH8 DPH1 DPP8 DPYD DTX3L DUS1L ECE1 EEF1AKMT4 EFR3A EPPK1 ERAL1 ERAP2 ERCC6L ERMP1 ETNK1 F3 FAP FGG FN3K FPGS FTL GAK GDF15 GDPGP1 GEMIN2 GLDC GLIPR1 GLUL GOLGA1 GOPC GPSM1 GRK2 GRN GYS1 HAT1 HDAC8 HSBP1 HSPA2 IFIT5 IFITM3 IGFBP3 IGFBP6 INPP5K IPO8 IRF5 JAK1 KLC3 LAD1 LAMA5 LAMB3 LAMC2 LCN2 LGMN LIPA LRP1 LSM14B LSR MAFF MALT1 MAOB MAP2 MAP2K6 MAPK14 MAPK8 MARCHF5 MCFD2 METTL13 MFGE8 MKRN2 MME MOB2 MOCOS MOCS3 MPDU1 MSMO1 MTR MVK MYLK MYO18A NAV1 NEDD4L NF1 NNMT NOSIP NRDC NTAN1 NTAQ1 NUB1 NUBPL P3H2 P4HA2 PANX1 PCYOX1L PDCD6 PDK1 PEX5 PHKA1 PLCB1 PLD1 PLD3 PMVK POFUT2 POLR2C POLR2I PPP1R18 PPP2R2D PPP2R5C PSMB10 PTGS2 PTPN6 PTX3 PYGL RABEPK RBCK1 RETREG3 RFK RFX1 RHOB RHPN2 RIF1 RIN1 RIOK2 RNF14 RPL22L1 RPS6KA4 RPS6KA5 RTF2 RTN4IP1 S100A14 S100A8 S100A9 SACK1A SAMSN1 SCEL SDCBP SDF4 SELENOO SEMA3C SERPINA3 SERPINB3 SERPINB4 SEZ6L2 SLC12A6 SLC2A1 SLFN5 SMARCA1 SNUPN SNX17 SOD2 SOWAHC SPARC SPECC1L SPINT1 SQLE SRPK2 SSH3 STAT5B STC1 SULT1A1 SUMF1 TANC1 TBC1D2B TCEAL4 TELO2 TGFBR2 THSD4 TMEM263 TMX4 TNS2 TNS4 TOP2A TOR4A TRABD TRAPPC1 TRIM22 TRIM29 TRUB1 TSC22D3 TTC27 TYMS UBE2L6 UCK2 USP11 WLS YRDC ZBTB38 ZNF428 ZNF622 ZNG1B ZZEF1

Column: 41419_2020_3252_MOESM8_ESM.xlsx-V_HPAEpiCvsC_HPAEpiC-Gene_name
Caption: Totally, 6546 proteins were identified, of which 60**1**  Supplementary Table 1
Genes (300): AACS ABRACL ACAD10 ACBD6 ACSF3 ADSS1 AFAP1L2 AIFM2 ALDH3B1 ALOX5 ALS2CL AMFR ANGPTL4 ANK3 ANKMY2 ANLN ARFGEF3 AS3MT ATAD2 ATF7IP ATM ATRX B4GALT1 B4GAT1 BCAM BCL9L BRAT1 C3 CASP2 CCN1 CCNB1 CDK4 CDKAL1 CEBPB CHD8 CLCN3 CLK1 CLMN CLPX CMC1 COA3 COA4 COBL COQ6 COQ8A COQ8B COXFA4 CPD CREBBP CRYAB CTSL CUEDC2 CUL7 CYP51A1 CYRIA DAG1 DCAF8 DDA1 DDR1 DDX19B DDX5 DHCR24 DHRS3 DHRS9 DNAJB12 DPY30 DTX3L DUSP23 ECHDC3 ECM1 EDIL3 EHMT2 EIF4A2 ELF1 EMB EPHA1 ERAP2 ERBB2 ESRRA EZH2 F3 FADS1 FAM20C FAM234A FAP FASTKD2 FAT1 FGFR1OP2 FMOD FNDC3B FOXA1 FXYD3 FZD6 G6PC3 GDF15 GLDC GLG1 GLUL GM2A GOLGA1 GOLM1 GOLM2 GOPC GPC4 GRHL2 GRSF1 GTPBP10 H2AC1 HLA-C HLA-E HLTF HOOK2 HPS3 HSF1 HSPA13 IBTK ID1 IFITM3 IFRD1 IFT27 IGF1R IGFBP6 IL1A INTS3 IPO8 IRF2BP2 ISG15 ISY1 ITGA5 JAK1 KCNN4 KDELR1 KDM2A KDM3A KDM5C KEAP1 KIAA0319L KIAA1217 KIF11 KIF13B KIF22 KIF2C KLF5 L1CAM LAMB3 LAMC2 LBR LENG9 LGALS3BP LGMN LIPA LPGAT1 LRIF1 LRRC41 LSM12 MAFF MAN1A2 MAN1B1 MAP1LC3B2 MBOAT2 MCFD2 MET MFF MFGE8 MGME1 MICAL2 MICOS13 MKI67 MME MORC3 MPP7 MRPL18 MRPL51 MSLN MUC16 MYCBP2 NDUFA11 NECTIN1 NENF NFXL1 NISCH NME3 NOA1 NUBPL NUDT1 OGFOD3 ORC4 P3H2 PARP4 PCDH1 PCYOX1L PDXDC1 PEX1 PHKG2 PLD1 PNKP POLI POLR1H PPHLN1 PPP2R2D PRC1 PROM2 PRRC2B PRSS8 PSMB10 PTPRK PTRH1 PYROXD1 QSER1 QSOX1 RAB43 RABL3 RBM3 RBM47 RBPJ REPIN1 RHOB RHOF RIN1 RNF121 RNF149 RNGTT RTF2 RUFY2 S100A8 S100A9 SAP18 SBF2 SCARB1 SDE2 SDF4 SEMA3B SEMA4B SERPINA3 SERPINB3 SERPINB4 SGSH SLC2A1 SLC2A3 SLC35F2 SLC49A4 SLFN5 SLPI SMAD5 SMIM12 SMOC1 SNRPN SOX15 SRGAP3 SRPX ST14 STC1 STEAP3 STOM SULT1A1 SULT1A4 SURF6 SUSD2 TCEAL3 TCEAL4 TCF25 TFDP1 THSD4 TIMM23 TIMM8B TJP3 TLE3 TM9SF1 TMEM106B TMEM14C TMEM59 TMEM65 TMX4 TNFAIP2 TNS4 TOP2A TP63 TPX2 TRABD TRAF6 TRIM22 TRIM27 TRIM4 TRUB1 TSEN34 TSPO TTPAL TUBB8 TUT7 UBR3 UNG URM1 VAMP5 WDR54 WIZ WWC1 YAF2 ZKSCAN1 ZMYM4 ZNF460
